Paper: PMC8385949
Gene lists read by software from the paper's tables and supplementary files (Rummagene). Names were converted to human gene symbols, whatever the organism studied; row order is not kept.

Column: 13059_2021_2460_MOESM8_ESM.xlsx-Supplementary_Table_5-Unnamed_20
Caption: S1. We first used approximate conditional analyses implemented in genome-wide complex trait analysis (GCTA) [1**8**]  Additional file 8:. Table S5. Detailed information on the 73 loci
Genes (14): IL2RA, GRHL2, CD5, TNFSF4, DRC5, TAGAP, SYNGR1, PTPN22, EOMES, PRKCQ, CCR6, GATA3, UBASH3A, BLK

Column: 13059_2021_2460_MOESM6_ESM.xlsx-Supplementary_Table_3-Unnamed_1
Caption: loci mapped within 1 Mb of each other, the loci were merged (Additional file **6**)  Additional file 6:. Table S3. Definition of RA loci and number of distinct association signals attaining locus-wide significance (p < 10-6) in European ancestry GWAS meta-analysis
Genes (61): COG6, HLA-DRB1, CDK4, ZNF438, ETV7, CDK6, CXCR5, JAZF1, SMIM20, IL6R, PRKCH, LBH, RASGRP1, TEC, FCRL3, ARAP1, IL20RB, TPD52, CEP57, UBASH3A, PTPRC, PTPN22, CD2, TAGAP, SPRED2, CDK2, CD83, PPIL4, IRF5, SFTPD, TNFAIP3, IL2RB, REL, ACOXL, B3GNT2, AFF3, C1QBP, CLNK, ANXA3, BLK, GRHL2, PADI4, ANKRD55, EOMES, WDFY4, ETS1, TXNDC11, ATM, ATG5, SYNGR1, STAT4, CD226, IRF4, CD40, RAD51B, TNFRSF9, CCR6, IFNGR2, IRF8, MACIR, PLCL2

Column: 13059_2021_Article_2460.nxml--Candidate_genes_proximal
Caption: change in chromatin interactions in stimulated FLS, which were linked to 35 genes (Table **4**)  List of all loci with significantly changed chromatin interactions after TNF stimulation and expression of associated genes after TNF stimulationSPRED2SLC4A7PXKRBPJIL6STTNFAIP3CDK6TNPO3PHF19TRAF1VPS37CCDK2RAB5BRNF41ANKRD52CNPY2PAN2STAT2TIMELESSGLS2SLC26A10OS9AGAP2TSPAN31CDK4AVILCTDSP2SH2B3ATXN2ORMDL3PSMD3IFNAR2IFNAR1IFNGR2ITSN1
Genes (5): CD5, BLK, GRHL2, DRC5, PTPN22

Column: 13059_2021_Article_2460.nxml--FLS_basal_proximal_genes
Genes (10): MACIR, LBH, RAD51B, CDK6, RCAN1, JAZF1, SPRED2, REL, CD40, ARID5B

Column: 13059_2021_Article_2460.nxml--FLS_stim_proximal_genes
Genes (8): ARID5B, REL, RCAN1, CDK6, LBH, SPRED2, JAZF1, NFKBIE

Column: 13059_2021_Article_2460.nxml--Jurkat_T_cells_proximal_genes; 13059_2021_Article_2460.nxml--GM12878_B_cells_proximal_genes
Genes (8): LBH, STAT4, CDK6, ANKRD55, FCGR2A, EOMES, CTLA4, CCR6

Column: 13059_2021_Article_2460.nxml--Interacting_gene
Genes (34): GLS2, RBPJ, CDK2, TIMELESS, SPRED2, IFNAR1, PHF19, IL6ST, IFNGR2, AVIL, AGAP2, TNPO3, PAN2, TRAF1, OS9, IFNAR2, CDK4, ORMDL3, VPS37C, SH2B3, CDK6, ANKRD52, RNF41, STAT2, TNFAIP3, TSPAN31, CTDSP2, PSMD3, RAB5B, PXK, ITSN1, CNPY2, SLC4A7, ATXN2
